Paper: PMC7686661
Gene lists read by software from the paper's tables and supplementary files (Rummagene). Names were converted to human gene symbols, whatever the organism studied; row order is not kept.

Column: ofaa489.nxml--Closest_Gene
Caption: SNPs (P < 1 × 10–3) in the GWAS, we found 38 common genes (**Table 4**)  List of GWAS-Identified Genes (Variants With P < .001) Showing Differential Expression in the RNA-seq Experiment (Differential Log2 Fold Change ≥1)IL31RACSF1BCL2L14CCL24DPF3SAMD4ANDRG2HPSE2RASGRF1CD36C10orf54NAV1NAV2GPR141INSRMUC16HRASLS5PCSK5ABCA13SLC47A1PXDNEEPD1NHSL1ATP6V0D2SLC8A1SPOCK1EPB41L3KCNJ6SLCO2B1NRG1CTTNBP2TGFBIGLIS3CACNA2D3NCEH1DLEU7LTBP2PID1
Genes (19): CIBAR2, CSF1, CSNK1D, DYNAP, ERICH1, GADD45G, INTS6, LHFPL2, LRGUK, NALF1, NCEH1, NLRP1, PSAT1, PTPRM, PTPRN2, RNF125, SPTSSA, TENT2, UTP25

Column: ofaa489.nxml--Common_Genes
Genes (38): ABCA13, ATP6V0D2, BCL2L14, CACNA2D3, CCL24, CD36, CSF1, CTTNBP2, DLEU7, DPF3, EEPD1, EPB41L3, GLIS3, GPR141, HPSE2, IL31RA, INSR, KCNJ6, LTBP2, MUC16, NAV1, NAV2, NCEH1, NDRG2, NHSL1, NRG1, PCSK5, PID1, PLAAT5, PXDN, RASGRF1, SAMD4A, SLC47A1, SLC8A1, SLCO2B1, SPOCK1, TGFBI, VSIR
